Source: Rummagene, which extracts columns of genes from supplementary tables. Genes are given as human symbols even where the study used another organism, and not in the table's order.

Genes (43): AADAC, ACACA, ACAT2, ADH7, AMACR, APOA2, APOE, BCKDHB, CDS1, CNR2, CYP11B1, CYP27B1, DHCR24, EIF2B1, FABP3, FDPS, G6PD, GLA, HPGD, HSD3B1, ITPR3, LPA, LTB4R, NCF1, NPC1, NR1I2, NSD1, PDPK1, PIK3R3, PLCB2, PLIN1, PON1, PRDX6, PRKCD, PRKD2, PTGDR2, PTGIR, RBM14, RXRG, SDHB, SREBF2, TBXA2R, UGT2B17
Column: 10565_2025_Article_10044.nxml-Table_1-01

Genes (45): ABCA1, ACACB, ACHE, ADIPOQ, ALDH2, ANG, APOA4, APOH, ATP8B1, BSCL2, CEL, CYP11B2, CYP2B6, DHCR7, EPHX2, FABP4, FNTA, GLB1, HADHA, HPRT1, HSD3B2, LBP, LPAR1, LTC4S, NCOA1, NPC1L1, NR1I3, OCRL, PEBP1, PIKFYVE, PLCB3, PLIN2, PON3, PRKAA1, PRKCE, PRMT1, PTGDS, PTGIS, RBP1, S1PR1, SERPINA6, SMPD1, STAR, TBXAS1, UIMC1
Column: 10565_2025_Article_10044.nxml-Table_1-02

Genes (42): ABCA4, ACADL, ACOX1, ADIPOR1, ANGPTL3, APOA5, APOM, AUH, CALM1, CES1, CPT2, DLD, ESR1, FABP5, FUT2, GNAS, HADHB, HSD11B1, INPP5D, LCAT, LPL, MED4, NCOA2, NPC2, OGT, PGR, PLA2G1B, PLCD1, PLP1, PPARA, PRKAB1, PRKCG, PRMT5, PTGER2, PTGS1, RBP4, S1PR2, SFTPB, SORL1, STS, TLR4, VDR
Column: 10565_2025_Article_10044.nxml-Table_1-03

Genes (41): ABCB11, ACADM, ACSL4, ADIPOR2, ANXA1, APOB, AR, AZGP1, CARM1, CETP, CRABP2, DNAJA1, ESR2, FABP7, FUT4, GPX1, HDLBP, HSD11B2, INPPL1, LDLR, LRP1, MSR1, NCOA3, NQO1, OLR1, PGRMC1, PLCE1, PLSCR1, PPARD, PRKAB2, PRKCH, PRMT6, PTGER3, PTGS2, RCHY1, S1PR3, SH3GLB1, SPHK1, SULT1E1, TTK, VKORC1
Column: 10565_2025_Article_10044.nxml-Table_1-04

Genes (41): ABCC1, ACADS, ACTB, AKR1B1, ALOX12, ANXA11, APOC1, ARSA, B2M, CAV1, CHAT, CUBN, CYP2E1, EDNRA, ESRRA, FADS1, GAPDH, GPX3, HEXA, HSD17B1, INSIG1, LEP, LRP5, MTTP, NCOA6, NQO2, PAFAH1B1, PHB2, PLCG1, PLTP, PPARG, PRKAG1, PRKCI, PSAP, PTGER4, RARA, SCD, SHBG, SRA1, TXNIP, VLDLR
Column: 10565_2025_Article_10044.nxml-Table_1-05

Genes (38): ABCG1, ACADSB, ALOX15, ANXA2, APOC2, ASAH1, B4GALT1, CBR1, CHM, CXCL16, CYSLTR1, EGLN2, FAAH, FADS2, GBA1, GPX4, HEXB, HSD17B10, INSIG2, LIPC, LRP6, MMUT, NCOR1, NR1H2, PDHB, PLA2G6, PLCG2, PMAIP1, PRKAG2, PRKCQ, PTAFR, PTGES, RARB, RPLP0, SHH, SYP, UBR5, YWHAH
Column: 10565_2025_Article_10044.nxml-Table_1-06

Genes (40): ABO, ACADVL, ADH4, ALOX5, ANXA3, APOC3, ATP5MC1, BAAT, CCKBR, CLU, CYB5R3, DBI, EGLN3, FABP1, FASN, GC, GRK6, HMGCR, HSD17B2, ITPR1, LIPE, LRPAP1, MVK, NEU1, NR1H3, PDIA3, PICALM, PIK3R1, PLA2G7, PLD1, PNPLA2, PPARGC1B, PRKCA, PRKCZ, PTEN, PTGES3, RARG, RXRA, SCP2, SYT1
Column: 10565_2025_Article_10044.nxml-Table_1-07

Genes (37): ACAA1, ACAT1, ADH5, APOA1, APOD, ATP5MC2, BCKDHA, CD36, CNR1, DGKA, FABP2, FDFT1, GGT1, GUSB, HSD17B4, ITPR2, LIPG, LTA4H, NAA10, NMT1, NR1H4, NRIP1, PDK1, PIK3R2, PLCB1, PLD2, PNPLA3, PPT1, PRKCB, PRKD1, PTGDR, PTGFR, RARRES2, RXRB, SDHA, SREBF1, TBP
Column: 10565_2025_Article_10044.nxml-Table_1-08

Genes (12): ACSM1, APOBEC1, BAAT, COQ9, EHHADH, GGT5, HMGCL, IVD, OXCT1, PCCA, PCCB, PTDSS1
Column: 10565_2025_Article_10044.nxml-Table_2-Gene; 10565_2025_Article_10044.nxml-Table_3-Gene

Genes (48): AADAC, ACACA, ACAT2, ADH7, ALDH1A1, AMACR, APOA2, APOE, ATP6V0C, BCKDHB, CDS1, CNR2, CYP11B1, CYP27B1, CYP3A7, DHCR24, EIF2B1, FABP3, FDPS, G6PD, GLA, HPGD, HSD3B1, ITPR3, LPA, LTB4R, NCF1, NPC1, NR1I2, NSD1, PDPK1, PIK3C2B, PIK3R3, PLCB2, PLIN1, PON1, PRDX6, PRKCD, PRKD2, PTGDR2, PTGIR, RBM14, RXRG, SDHB, SLC22A5, SREBF2, TBXA2R, UGT2B17
Column: 10565_2025_10044_MOESM2_ESM.docx-0-01

Genes (48): ABCA1, ACACB, ACHE, ADIPOQ, ALDH2, ANG, APOA4, APOH, ATP8B1, BSCL2, CEL, CPT1A, CYP11B2, CYP2B6, CYP46A1, DHCR7, EPHX2, FABP4, FNTA, GLB1, HADHA, HPRT1, HSD3B2, LBP, LPAR1, LTC4S, NCOA1, NPC1L1, NR1I3, OCRL, PEBP1, PIK3C3, PIKFYVE, PLCB3, PLIN2, PON3, PRKAA1, PRKCE, PRMT1, PTGDS, PTGIS, RBP1, S1PR1, SERPINA6, SMPD1, STAR, TBXAS1, UIMC1
Column: 10565_2025_10044_MOESM2_ESM.docx-0-02

Genes (48): ABCA4, ACADL, ACOX1, ADIPOR1, ALDH3A2, ANGPTL3, APOA5, APOM, AUH, CALM1, CES1, CPT2, CYP17A1, CYP2C19, CYP4A11, DLD, ESR1, FABP5, FUT2, GNAS, HADHB, HSD11B1, INPP5D, LCAT, LPL, MED4, NCOA2, NPC2, NR2F2, OGT, PGR, PIK3CA, PLA2G1B, PLCD1, PLP1, PPARA, PRKAB1, PRKCG, PRMT5, PTGER2, PTGS1, RBP4, S1PR2, SFTPB, SORL1, STS, TLR4, VDR
Column: 10565_2025_10044_MOESM2_ESM.docx-0-03

Genes (48): ABCB11, ACADM, ACSL4, ADIPOR2, ALDH7A1, ANXA1, APOB, AR, AZGP1, CARM1, CETP, CRABP2, CYP19A1, CYP2C9, CYP4F2, DNAJA1, ESR2, FABP7, FUT4, GPX1, HDLBP, HSD11B2, INPPL1, LDLR, LRP1, MSR1, NCOA3, NQO1, NR3C1, OLR1, PGRMC1, PIK3CB, PLA2G2A, PLCE1, PLSCR1, PPARD, PRKAB2, PRKCH, PRMT6, PTGER3, PTGS2, RCHY1, S1PR3, SH3GLB1, SPHK1, SULT1E1, TTK, VKORC1
Column: 10565_2025_10044_MOESM2_ESM.docx-0-04

Genes (48): ABCC1, ACADS, ACTB, AKR1B1, ALOX12, ANXA11, APOC1, ARSA, B2M, CAV1, CHAT, CUBN, CYP1A2, CYP2E1, CYP7A1, EDNRA, ESRRA, FADS1, GAPDH, GPX3, HEXA, HSD17B1, INSIG1, LEP, LRP5, MTTP, NCOA6, NQO2, NR3C2, PAFAH1B1, PHB2, PIK3CD, PLA2G4A, PLCG1, PLTP, PPARG, PRKAG1, PRKCI, PSAP, PTGER4, RARA, RPL37A, SCD, SHBG, SRA1, SULT2A1, TXNIP, VLDLR
Column: 10565_2025_10044_MOESM2_ESM.docx-0-05

Genes (48): ABCG1, ACADSB, ADH1C, AKR1C1, ALOX15, ANXA2, APOC2, ASAH1, B4GALT1, CBR1, CHM, CXCL16, CYP21A2, CYP2J2, CYSLTR1, EGLN2, FAAH, FADS2, GBA1, GPX4, HEXB, HSD17B10, INSIG2, LIPC, LRP6, MMUT, NCOR1, NR1H2, NR5A1, PDHB, PI4KA, PIK3CG, PLA2G6, PLCG2, PMAIP1, PPARGC1A, PRKAG2, PRKCQ, PTAFR, PTGES, RARB, RPLP0, SCGB1A1, SHH, SRD5A1, SYP, UBR5, YWHAH
Column: 10565_2025_10044_MOESM2_ESM.docx-0-06

Genes (47): ABO, ACADVL, ADH4, AKR1C2, ALOX5, ANXA3, APOC3, ATP5MC1, BAAT, CCKBR, CLU, CYB5R3, CYP24A1, CYP3A4, DBI, EGLN3, FABP1, FASN, GC, GRK6, HMGCR, HSD17B2, ITPR1, LIPE, LRPAP1, MVK, NEU1, NR1H3, NR5A2, PDIA3, PICALM, PIK3R1, PLA2G7, PLD1, PNPLA2, PPARGC1B, PRKCA, PRKCZ, PTEN, PTGES3, RARG, RXRA, SCP2, SLC10A2, SRD5A2, SYT1, UGT1A3
Column: 10565_2025_10044_MOESM2_ESM.docx-0-07

Genes (47): ACAA1, ACAT1, ADH5, AKR1C3, ALOX5AP, APOA1, APOD, ATP5MC2, BCKDHA, CD36, CNR1, CYP11A1, CYP27A1, CYP3A5, DGKA, EIF2AK3, FABP2, FDFT1, GGT1, GUSB, HNF4A, HSD17B4, ITPR2, LIPG, LTA4H, NAA10, NMT1, NR1H4, NRIP1, PDK1, PIK3C2A, PIK3R2, PLCB1, PLD2, PNPLA3, PPT1, PRKCB, PRKD1, PTGDR, PTGFR, RARRES2, RXRB, SDHA, SLC22A4, SREBF1, TBP, UGT1A6
Column: 10565_2025_10044_MOESM2_ESM.docx-0-08

Genes (15): ACSM1, ACSM2A, APOBEC1, BAAT, COQ9, CYP11A1, EHHADH, GGT5, HMGCL, IVD, OXCT1, PCCA, PCCB, PTDSS1, SLC33A1
Column: 10565_2025_10044_MOESM2_ESM.docx-1-Gene; 10565_2025_10044_MOESM2_ESM.docx-2-Gene

Genes (6): AZGP1, CAV1, CYP3A4, NR2F2, NR3C2, RARG
Column: 10565_2025_10044_MOESM2_ESM.docx-3-Gene

Genes (5): ADH1C, ANXA3, CAV1, NR1H4, RARG
Column: 10565_2025_10044_MOESM2_ESM.docx-5-Gene

Paper: PMC12126335
